Paper: PMC13752660
Gene lists read by software from the paper's tables and supplementary files (Rummagene). Names were converted to human gene symbols, whatever the organism studied; row order is not kept.

Column: JAN-82-10124-s001.docx-1-
Genes (19): RPS15, RPS17, RPS16, RPS20, RPS13, RPS28, RPS29, HTR1E, RPS25, RPS18, RPS5, RPS21, PSMD1, RPS24, RPS19, FAU, RPS27, RPS26, RPS23
